Paper: PMC2877197
Gene lists read by software from the paper's tables and supplementary files (Rummagene). Names were converted to human gene symbols, whatever the organism studied; row order is not kept.

Column: mp200957a.nxml--Gene
Caption: these genes were previously implicated by genetic studies in various neurological and neuropsychiatric disorders (**Tables 2**)  Genes in ADHD CNVs previously associated with neuropsychiatric and neurological disordersA2BP1APOL4ATMAUTS2BLMHCHL1CHN2CNTNAP2CPLX2CTNND2DPP6GRM5GRM7IMMP2LNKAIN2PARK2PDCD10PTPRDRTN4SEPP1SERPINI1TACR3
Genes (22): APOL4 ATM AUTS2 BLMH CHL1 CHN2 CNTNAP2 CPLX2 CTNND2 DPP6 GRM5 GRM7 IMMP2L NKAIN2 PDCD10 PRKN PTPRD RBFOX1 RTN4 SELENOP SERPINI1 TACR3

Column: mp200957a.nxml--Gene_s_b
Genes (14): AUTS2 BLMH CHN2 CNTNAP2 CPLX2 CTNND2 DPP6 IMMP2L NKAIN2 PRKN PTPRD RBFOX1 RTN4 TACR3
